Paper: PMC9100660
Source: Rummagene, which extracts columns of genes from supplementary tables. Genes are given as human symbols even where the study used another organism, and not in the table's order.

Column: molecules-27-02834.nxml--Targets
Caption: chosen to investigate karanjin’s neuroprotective effects based on an in silico molecular docking approach. **Table 4**  Targets in AD and PDACEBACE1GSK3TACEAChEA2AARASNCOMTMAO-B
Genes (5): BACE1 ADAM17 MAOB COMT ACE
